Gene lists read by software from the paper's tables and supplementary files (Rummagene). Names were converted to human gene symbols, whatever the organism studied; row order is not kept.

Genes (6): HNMT, COMT, GNMT, GAMT, NNMT, PNMT
Column: v1.xml-Table_1-SMMTase

Paper: PMC10983791
